Paper: PMC4824146
Gene lists read by software from the paper's tables and supplementary files (Rummagene). Names were converted to human gene symbols, whatever the organism studied; row order is not kept.

Column: evw037.nxml--Gene
Caption: (33/42) of selected sites were also detected to be under radical changes by TreeSAAP (**table 3**)  Radical Amino Acid Sites under Positive Selection Detected by PAML, Datamonkey, and TreeSAAP SimultaneouslyHBAHBBMBEDN2EDN3EDNRAEDNRBADRA1DAVP
Genes (9): ADRA1D AVP EDN2 EDN3 EDNRA EDNRB HBB MB SCN2A
